Source: Rummagene, which extracts columns of genes from supplementary tables. Genes are given as human symbols even where the study used another organism, and not in the table's order.

Genes (19): RAP1B KEAP1 BAG2 ECHDC1 PSTPIP1 MAGED1 PHKG2 COPRS DPP9 AHCY RIOK1 COXFA4 TIMM50 SLC25A5 DNAJA3 DNAJA2 NTPCR DNAJA1 OTUD4
Column: mmc1.pdf-6-Protein_Name

Genes (20): HSPA1B FAF2 DNAJB1 SLC25A5 BAG3 GET3 SUMO3 DNAJA1 RHBDD2 MAGED1 SUMO4 HSPA6 DPP9 DNAJA2 OTUD4 KEAP1 DNAJB4 BAG2 NTPCR COXFA4
Column: mmc1.pdf-6-Protein_Name_1

Genes (1651): CSTF3 ENSA DNM2 PHRF1 HADHB RFC4 PGM1 NAA50 LUC7L PPIG TUBB4A RCC1 RPL29 LDHB PSMF1 PRDX5 SEPTIN9 CHLSN TMEM11 SLC25A6 LSM12 PTGES3 ETFA SAMM50 PSMD2 RPL10A LMNA CUL4B SF3A1 TRMT1L SSB DDX5 SEC31A RPS7 NTPCR SCP2 ALG1 EIF2B2 MRPL44 GNL3 PPP3CA PSMD8 PARD3 ZNF326 LRRN1 PUM3 NEFM G3BP2 NUP93 SNRPE FLNA CCT4 UBAP2L MTCH2 MIER1 NOP56 EIF3B RHOC TIMM13 NCAPG SAP18 LTF HPF1 SUMO1 MAT2A SART1 DPM1 TOMM22 AKR1B1 USP15 ZFR GNB2 CETN2 SLC25A17 NDUFS7 BUD31 RBM17 CROCC KRT2 GEMIN5 DNAJC7 UBE2M XPC ARHGEF10L RPL7A FIP1L1 EIF2S2 PTMS H1-4 EIF4E PARK7 LYPLA1 CENPVL3 PYCR2 PRDM5 KRT18 AMPD2 IPO9 MCCC2 ISOC1 RACK1 CFL1 RPL31 STT3A MYO18A PALS2 DDX39B PSMA7 P4HA1 KARS1 MARS1 HDAC1 KCNK1 CFL2 AIMP1 PSME3 SLC3A2 STAU1 CWC27 LEFTY1 PITPNB LRRC47 CPSF2 TAF10 PEPD ZNF346 HCFC1 USO1 SET PLS3 COPE NUP160 CHORDC1 TMEM33 TIMM50 SDF2L1 TMEM44 HNRNPR CRKL PWWP2A SEPTIN2 PRRC2C ARPC2 RPA3 QPCTL TIMM44 TSFM CHAMP1 TAF15 DDX1 HYOU1 GALK1 RBM12 MRPS17 PPIB MMS19 HNRNPA2B1 SMN2 LCN1 SRPRB DNAJC11 PBRM1 GTF3C3 LARP4 HNRNPAB AARS1 ABCE1 SNRPA PBDC1 DRG1 RPL18 EEF1A2 RPS3 PTPRB PSMD4 ZNF414 TLN1 MIF PES1 CCAR2 VDAC1 NSUN2 CTTN PDCD6IP NCAPD3 PLRG1 PFDN5 NUDT5 FKBP10 SRP19 VAT1 PPP2CA COX7A2 PRPS1 TXNL4A DCTN1 DECR1 SYT17 RPS15 MAX CLN6 MDH1 POLR2A RBM15 ACAD9 RPS20 THRAP3 VAPB MTDH DDX6 UCHL1 STMN2 ACTR6 PPWD1 POLR1C OGDH DERL1 GRWD1 EDF1 KPNA3 HSPA4 USP39 MAGOH PHB2 PRKAB1 GAR1 DDX19A PPM1G TRMT1 CKAP5 H3-3A H2AZ2 VRK1 CDK7 FAF2 NFYC TMEM126A PPP6C DNAJB1 GADD45GIP1 EEF1B2 HSD17B4 CLASP2 PCBP2 GAPDH PDK2 HSD17B10 THOC6 MRPL12 RBM22 DUT WFS1 KRI1 EXOSC3 PABPC4 BAZ2A UFD1 TMSB4Y HSPA6 RPL11 NUMA1 GID8 ACP3 CAD SNX9 DDX41 SNRNP70 H2BC13 PRPS2 RPS27 PDCD5 RNPEP NDUFS1 MRPL40 GTF2I CRIPT STK38L TERF2IP U2AF1 AP5Z1 SNRPA1 OSTC LEO1 KRT9 DSG2 GPS1 HNRNPK COX4I1 MAEA HSPA2 RPS11 EIF6 EIF5A RBMS1 SFXN1 HDGFL3 CLTC EDC4 AP1B1 PDLIM1 LIMA1 SPEN PGLS RPL10 H1-10 RAB10 EPB41L2 ALDH7A1 NPM1 MSH2 NUP214 UBE2L5 MAP4K4 RHOA MRPL49 HAPSTR2 DNAJB11 NUBP2 YWHAQ FARSA NUP54 ACAT2 ABCB8 ARID1A FKBP3 ASH2L SEC13 MAIP1 PPP1R10 CEBPZ CWF19L1 CLINT1 TPI1 RPL6 STRN PSMB1 CSNK2B LSM14A HNRNPF DHX38 ZC3H13 RPL32 ELP4 RIOK1 SMC1A GPKOW FMR1 ATP5PD HAUS6 SRSF3 LMNB2 NLE1 DYNC1H1 ACTL6A WDR43 UBE2E1 ANP32E UTP4 ANXA5 EEF2 COPZ1 NUCLEOLIN GLA RPS13 PSMA2 NHLRC2 CHMP2B MSN TUBA1C TFCP2 ATP5MC1 RPL21 YWHAH WDR18 RPS15A KEAP1 TSN ELOA ANAPC7 ZC3H4 TUBB6 PDIA6 INTS3 CSTF1 ANXA2 DNAJC9 PPP1R14C KCTD2 LIMS1 IPO8 RCHY1 DCTN3 HSPE1 RANBP1 MAD2L1 CYB5B EEF1D PQBP1 H2BC21 CLASP1 FSBP TUBG1 SSR1 GNAI3 PGRMC1 PRPF31 VBP1 STAG1 LARP1 ZNF622 SH3BGRL2 SEC23B ACTN1 KHSRP DDB1 MIA3 TLE4 CPSF6 GGCX G3BP1 DENR EXOSC10 SNRNP40 NDUFA8 SETD3 GATAD2A CSNK1A1 PRKAR1A TAGLN2 TJP1 UBE2D3 HMGN1 MEPCE RRBP1 UBA1 NAP1L1 CWC22 RPLP1 ANXA4 TECTA CCDC86 GH2 EIF3K PSMB3 TMED1 XRCC5 C2CD2 OTUD4 PGK1 SPINDOC TUBA1B JUN NAXE DPF2 MAP4 COX5A RNASEH2B H2AC20 CCNB1 RPL24 PHKG2 CTCFL XRCC1 SNRNP200 RPL23A AP3D1 TP53BP1 GLRX3 JPT2 ZC3H14 PCBP1 DAZAP1 CNOT9 TMED10 HMGB1 PRDX6 DAP3 LIAT1 RPL8 MTR MSH6 TRA2A MYO1B ARPC1A NUP153 RUVBL1 PPIF PPA1 SRSF7 CANX SEPTIN7 PPP1CC KCTD17 CRK FTO KRR1 PAFAH1B2 SRSF5 CWC15 PRPF19 EIF2A ATP6V1C1 ZC3H18 PLOD1 SFXN3 PPHLN1 DIMT1 NOB1 XPO1 ENY2 CCT2 HM13 PSTPIP1 C19orf25 THOC3 NOP16 HP1BP3 ARHGEF2 BAG3 UBLCP1 RCC2 PKN2 AKAP8L VPS53 AQR ALYREF HARS1 WARS1 COPS7A LSM4 ATP5MK MRTO4 TRMT10C SNRPD2 ARPC3 ERCC1 PURA RNPS1 RTCB MICOS10 NCBP1 SLC25A11 TOP1 WDR5 LARS1 MRFAP1 SRRM1 TP53 SAFB2 QKI PSMA1 CBX1 GTF3C4 RDX MRPL15 SOCS4 WDR36 CTNNB1 DCXR ATP5PF MBD3 EIF4E2 GNG12 VDAC3 PGAM1 SRSF1 CHD4 SMARCA4 MTREX RPL37 RPL9 STAR CMAS RPSA TMEM126B GEMIN4 PSMC4 LIN28B TOP2A AIFM1 BAZ1B H4C11 TEX9 SEPHS1 DPY30 ACAP2 RPL17 SLC25A4 SCAF4 BSG FAM120A CMBL SLC25A5 CCDC47 AP2A2 LSM11 MLST8 EPRS1 FEN1 CLNS1A ECH1 RAB14 SH3GLB1 SEH1L PFKFB3 TCP1 DDX18 PDXK PEX19 GET3 STOML2 LOC102724023 MRPS23 LRPPRC PDK3 SLIRP TMA16 HNRNPH3 BTF3 LARP7 PFDN6 DLST AHSG RBM3 TMPO BABAM1 NDN CDK1 EMD TSLIG2 IRF2BP1 ABL1 PGAM5 FARSB PRPH UQCRC2 SMC3 RECQL STT3B HSPH1 NAGK NES SMARCC1 SUGT1 ACOX1 ESYT2 CPSF7 BUB3 TUBB2B VCL GCDH PITPNA ALKBH5 PTBP3 INTS5 PRDX2 ENAH NDUFA2 IQGAP1 HBB VCP NUP35 HDLBP IDH1 PTBP2 PLG SOD1 BCAP31 RPL13 ABHD10 EIF4H DNAJC10 UBE2A RSL1D1 ACTR10 DHX15 COX6B1 HSP90AA1 CHCHD2 EIF2S1 CRCP MCM2 MRPS22 MAP7D1 ANKRD17 IPO7 IPO4 MORF4L1 DNAJC8 RPL5 TWF2 ATP6V1A KBTBD2 CHTOP SPTBN2 SAR1A NUTF2 METAP2 UBXN1 RPS28 CTNNA1 PIN4 DARS1 CAND1 TTF2 RPS19 TPM4 HSPA1B GNA11 PSMD11 SYBU ARF1 TIMM8B KPNB1 FUS MAPK3 WDR6 SUMO4 PFDN2 SNRPB TECR POLR1B NOM1 RAVER1 WRAP53 TUBA1A VPS25 MCTS1 ATAD3A RPS8 SLTM POLE3 MCFD2 CDC23 PSMB5 ZNF638 NPLOC4 MTA2 USP7 LSM5 ARF4 CAPRIN1 PARN NUP85 ARL5C COLGALT1 GEMIN2 PUF60 DCAF7 HSPD1 H2AX TSLIG3B DSCAML1 DDI2 MRPS9 EBLN2 TCAF1 PDHX SUPT6H PPIA NUDC SLC25A10 CA8 SF3B6 RPS9 INTS7 PSMC2 RPN1 AMBRA1 YBX3 EXOSC2 RPL39 DDRGK1 TTLL12 EIF1 MSI2 NPEPPS COPS4 PCMT1 PARP1 TMX1 RPL28 PHKB MYEF2 PKM NDUFS8 RPL36 UFL1 FLG2 DNAJB4 SKIC8 PDIA4 NCOA5 ABCF2 CDC123 PSMC3 EIF3G WDR33 RPP40 H1-2 NOLC1 BCL2L2-PABPN1 HNRNPH1 MACROH2A2 UBR5 FLNC CELF1 U2SURP SLC25A3 POLR2H SDF4 AIP KATNAL2 VTA1 NOMO3 EIF2B1 GNAS PCNP MEN1 RAN HNRNPUL2 ROCK1 HUWE1 NCBP2 LSM2 DDX21 ATP6V0D1 ELOB EIF3L TXNDC12 RANGAP1 RBBP4 PPP6R3 DNAJA2 HDDC2 RRP1 USP11 MYL12B DCTN4 PRPF8 PDHB TCOF1 SMC4 SF3B2 CTNND2 API5 FAU SUPT5H MRPL21 COPB2 DHX30 TOMM20 S100A13 ARFGAP2 PFKP RPN2 CYCS ATAD3B FXR1 SLC1A5 NME1-NME2 STUB1 CDK2 RPL23 MAP7 CLIC4 NAE1 AHSA1 XRCC6 MYBBP1A NRBP1 SERPINH1 BRD2 YTHDC1 PABPC1 SIN3A USP16 UQCR10 EDC3 DKC1 COXFA4 AP2S1 RPL15 POLR3C RAD21 MOV10 INPP5F RPRD1B WDR12 SRP9 ELOC HSP90AB1 PSMD14 CCT7 RPS2 HACD2 SQSTM1 PRPF40A TDP1 MRPL47 REXO2 SARS1 EXOSC9 CALU MDN1 RARS2 FLNB ATXN10 UBA3 PCNA DVL2 VDAC2 ACOT9 ECHS1 SRSF4 EIF5 LPCAT1 SRSF9 TASOR NMD3 HACD3 RPS3A C1orf167 RPL35 YWHAG DNAJA1 FBL EIF3M RPL7 ANKLE2 SAMHD1 PSAP C11orf58 CA2 CIRBP CFAP20 ATXN2L HNRNPM CENPV CEP170 MTF2 DNPH1 MYH9 CYB5R3 ALDH5A1 GART EIF3J SUZ12 LANCL1 ADSS2 CNBP FAM50A CCNK ANXA6 ERP29 GARS1 PSMD6 ATP2A2 RFC5 DDX42 DDA1 SNRPG COIL PRMT5 PA2G4 NDUFS2 SHMT2 CTH IKBKG NME1 EMG1 LONP1 USF1 CLASRP CPSF1 HRNR LSM3 SRP68 RBFOX2 TRIP11 EIF4G1 MICOS13 C1orf35 NARS1 MGAM EML4 BAG6 SPECC1L IARS1 CSNK2A1 NFATC2IP RRS1 CPNE3 H1-3 EWSR1 PAICS PSMD10 EIF4B SPTAN1 YARS2 NEDD8-MDP1 DBI DNAJA3 KHDRBS1 MYL6 KHDRBS3 PSAT1 TOMM34 GSK3B PRSS22 NFYB DDX46 CTNNBL1 TXN NIPSNAP2 CHCHD4 DIABLO LDHA NDUFS3 TALDO1 APOA1 PSMD1 NMT1 KPNA1 HMGN2 EIF4A3 CYP26B1 BCAS2 CPNE1 MYDGF RALY PRCC SCAF11 NKRF CARS1 DIS3 BOD1L1 RPL19 ETF1 KDM1A MAGED2 PSMD7 CORO1C ASNS ATP5F1D IMPDH2 SDHA TTC4 GSTM3 LSM7 PPP1R7 DPP9 VASP HMGA1 RFC2 PTPN11 NUP88 KDELR1 FAM76A RSU1 NONO RPL3 OGT CACYBP GSTP1 SRRT KDM3B EIF2S3 APOL2 PLIN3 BANF1 TPR OBI1 RAB11A TOMM40 NACA HMGN5 LRWD1 THYN1 RARS1 INA GOT1 SKA1 RBM26 BCLAF1 RAP1B RYBP GABARAPL2 SUGP2 ARL3 SNIP1 ERP44 SSR4 ACBD3 TOR1AIP2 RPRD1A TFG NAT10 USP48 TRAFD1 YWHAB TBCA KPNA7 RPS27A COA7 PI4KA NAMPT MAP1B YARS1 PPP1R8 WDR1 UBE2L3 SRSF11 RPS6 HSP90B1 PRDX3 NUP58 GRB2 PTTG1IP VTN SCFD1 PHF5A HAT1 PTBP1 MRPS34 HNRNPA0 PRPF6 NSFL1C CDK12 RMDN1 RBBP7 PRKDC GSTM2 RPP30 SELENOF PPP1R12A TM4SF4 NDUFC2 PSMC6 GPN1 FKBP4 DLAT APOBEC3B HSD17B12 IDH3B KPNA6 SMARCC2 RBM12B RPL18A VPS33A ZNF703 PHF6 SBDS SYNGR2 EIF2AK2 IRAK1 COA3 ATP5IF1 DYNLL1 PRSS1 TOLLIP YBX1 DDX23 ZRANB2 RPL36A SSBP1 YLPM1 KPNA2 PYGL CLUH NDUFA13 FSCN1 TMOD2 SART3 TMA7 DDX17 SMARCE1 IRS4 NELFB OTUB1 CTNND1 CSRP2 SNU13 CSNK2A2 PTCD3 ANKFY1 RAB1B APEX1 CBX5 BYSL KMT2B HNRNPC NDUFV1 LSM10 RRP9 EIF3I PAK4 TSNAX LSM8 KAT8 HSPA5 ARCN1 TF BRD4 EIF3D NOP2 RANBP2 NDC80 RPL27 POLR1A HSPA8 CEP72 SAFB HTATSF1 ETFB SH3BGRL3 MFAP1 HMGB2 SON MORF4L2 NCAPH2 ZC3H11A CHCHD3 EEF1G NUCKS1 ASF1A LIN7A UBE2I EEF1A1 KIF11 ENO1 CTBP1 MYO1C LETM1 SLC4A1AP SAAL1 RPLP0 EIF4A1 RPL34 RPS24 HNRNPCL1 BIRC6 IPO5 SNRPD1 UPF1 GDI1 HACL2 EPPK1 CSTB CD2BP2 AK2 CAMSAP3 MCM4 ILF3 AKAP12 TIPRL PLEC SDCBP RNF2 LSM6 HGH1 PSMD12 DHX36 KIF5A DHX29 CDK2AP1 MT-ATP6 RPS16 CBX3 PPIL4 HSPA9 POLR2C FANCI HDAC6 ACIN1 TUBB4B RPS18 HSPBP1 ST13 GPD2 YY1 SMARCA5 ARHGDIA GLO1 ERLIN2 TIGAR UNC45A SNRPF WBP2 HNRNPH2 MDH2 RTN4 CSTF2 THOC5 CBS PPIL1 GIGYF2 CDC42 OCRL HAUS8 FASN ACAT1 HSPB1 VIM RPS21 PMPCA PSMA3 EXOSC1 CHERP RPLP2 DYNLT1 KTN1 PRDX4 AASDHPPT ECD MYCBP2 MRM3 RAB7A MRPL37 IGF2BP3 KRT10 PHB1 ATP5PB PRMT1 SYNCRIP IRF2BP2 METAP1 WDR82 HEATR1 MTA1 PPP1R14B GCN1 SERBP1 POGZ FANCD2 ACTR3 USP24 PTMA ZC3HAV1 ZNF428 MTHFD1L NUP205 PHGDH HADHA PRPSAP1 AIG1 EBNA1BP2 ACLY DCTPP1 RPL12 PPIH NDUFA10 COPB1 HMGN3 ARL6IP4 WDR77 DEK PEDS1-UBE2V1 SUMO3 SMARCB1 PPP1CA SNRPB2 KRT8 SMU1 PSMA4 TMED5 EIF3E IGF2BP2 RBM14 LRRC59 PEBP1 AGK VPS35 HEBP1 SLC25A1 DDOST RBM25 TOM1 ARPC4 HINT1 NDUFA5 SEC61A1 COPS6 AGPS RPS5 SLC25A22 HNRNPA1 CCT8 CHAF1B SCRIB MRPL10 RBM8A GC CFDP1 MTCH1 SSR3 TXN2 SPC24 POLR3A BAG2 SRP14 UFM1 MPG COPS8 RCN2 CDH2 ADD1 MYH10 SNRPD3 MARCKSL1 LMO7 MRPS27 NUP133 TBCB MCM6 MAPK1 DHX9 CLTA DDX3X TUBB8 PFN1 U2AF2 CNOT1 RUVBL2 RHBDD2 ALDH18A1 PSIP1 CAPNS1 SCOC AAGAB AAMP RPS12 HSPA14 ASCC1 CFAP100 OBSCN RPS4X TOMM7 UBR4 HECTD1 SF3B1 TIMM8A CKAP2 CHMP5 IGBP1 HSPE1-MOB4 ABCD3 PHKA1 WIZ CUX1 SF3A2 HNRNPDL STRBP ELAVL1 LMNB1 RBM4 NOSIP AFF4 ECHDC1 EZR UBE2K NXF1 NCBP3 HNRNPLL HNRNPU MTHFD2 RNMT SPTBN1 TIA1 CDC37 MRPS25 ABCF1 BAG5 CHRAC1 GET4 SUPT16H ACTN4 SURF4 NUP37 FABP5 SDHB STRAP AGTPBP1 TUFM SSRP1 AMOT AIMP2 AFG3L2 MANF PSMB6 RPL4 OLA1 CCAR1 SGTA QPRT TCEA1 MRE11 RPS23 LYZ NUP107 METTL16 EIF3F S100A11 ORC4 TIMCC TXLNG HNRNPA3 SRI UBE2N S100A10 MRPL50 C1QBP KRT1 APRT DNAJC17 PDZD11 OXA1L IGF2BP1 SYNGR3 GSTK1 RAD50 RPA1 MARCKS FUBP1 DCTN2 ERH WDR26 RCN1 PTPA EPS15 ANXA11 C19orf53 LBR COPG1 NUP62 P4HB NIP7 CKB TXNDC5 COPA ILF2 TRMT112 DDX20 GAS2L3 WDR48 TCERG1 TBC1D8B CTBP2 DDT MRPL53 PSMB2 NOP58 AAR2 SAXO2 ALDOA KCTD5 RNF20 ODR4 CTPS1 HMGB3 GTPBP1 MAPRE2 MATR3 LRRC40 GSN RPL35A POLDIP2 EXOSC4 TXLNA MCM7 DBN1 AHCY ATXN2 RPAP3 RPL38 MRPL58 MICALL1 HDGFL2 NAA10 ATP5ME RPS10 SF3B5 MRPS28 KPNA4 SPCS2 PRRC2B YWHAZ SAE1 RPL37A ELAVL4 SNW1 ATP5F1A HPRT1 UQCRH INTS4 SCO2 GABARAPL1 NT5DC1 RPL30 DOCK7 ATP5PO UBE2S POLR2D ESD AKAP8 AGL CSDE1 AK1 PDAP1 NOC3L LUC7L2 PRDX1 EIF1AX RPS14 THOC2 EIF3C COPRS RNF114 JUP BRIX1 VIRMA SF3B3 ATP5F1B TSLIG3A UMPS NUP155 HNRNPD MBNL2 SMNDC1 RBMX EIF5B YTHDF2 CDC73 TJAP1 RAD23B UBE2O TRIR CS TIAL1 TKT NUP98 DHX57 RTRAF PSMD13 TNPO1 TAB1 RPS25 RPS26 MAGED1 AP2B1 DARS2
Column: mmc3.xlsx-Proteins-Gene_Symbol

Genes (802): NDUFS8 PSMB1 ZNF622 EIF4G1 MAP4 USP16 TOMM20 U2AF1 CDK1 LIN28B SEC13 EIF2B1 TSN TSLIG2 CETN2 USO1 CROCC RPA1 C1QBP HSPA4 SF3B3 RBM8A PRPF19 SEPHS1 FAU HTATSF1 TXLNA PSIP1 QKI MCFD2 CCAR1 DDX3X RPS27 IGBP1 RANBP2 TFG EPPK1 CMAS SLC25A5 GADD45GIP1 PRDX5 TRMT10C ASF1A ZNF638 ATP5F1A RPS10 EIF3D NUP160 EPS15 RPL39 TIMM8A PSMD2 SH3BGRL2 GALK1 BUD31 RSU1 COPE RBM17 MSN CACYBP RARS1 SLC25A11 EDC3 SMARCA5 PPP1R14C HMGB2 NDUFA13 PPHLN1 DPP9 GNB2 CPNE3 RPL36 PSMB5 LRRC40 STOML2 MARS1 SDHA INA CCNB1 DNAJB11 TTF2 DDB1 U2AF2 SKIC8 ABCE1 PTCD3 SNRPD1 ILF2 RNF20 ISOC1 ATP5ME LSM6 ACP3 RPL35 APOL2 RPL8 CHLSN ECHDC1 PHGDH STK38L COPA PBRM1 KAT8 MRPL21 EIF3E MYO1C TRIP11 TUBB2B SRSF9 DDX42 VIM NUCKS1 SRRT RNF114 CIRBP TOMM34 HNRNPDL PSMD4 PRPS2 SMNDC1 RFC4 TUBB4A UFL1 CDK2 RPL4 SLTM HNRNPH3 TXLNG DCTPP1 FKBP10 USF1 CEP72 DDX18 SFXN1 ECD C19orf53 SDF2L1 LSM7 BUB3 PPP6C FLG2 KCTD5 DDRGK1 SEH1L THOC6 PWWP2A TUBB6 ELAVL1 KPNB1 TIMCC RPL7 LRRN1 TUBB8 PI4KA IPO8 DSG2 BAG2 POLDIP2 NFATC2IP TMA7 THRAP3 PPP1R12A KIF11 CCAR2 KPNA6 TXNDC12 SART1 EXOSC10 PPIL1 PHF5A GPD2 PSMA3 SAMHD1 TALDO1 LETM1 TIMM44 MCM7 TMOD2 SEC23B ATXN10 PRKAR1A POLR1C UBR4 SNRPD2 ASH2L AKAP12 GAR1 MYL12B SUPT16H PPM1G PURA VIRMA TIPRL KPNA2 SART3 VPS35 RNF2 ZNF414 MRTO4 IPO9 CRKL PPP1CC PCNP LSM3 AFF4 LSM5 PSMD6 PRPH CKB STT3A COPRS HAT1 KRT9 UBLCP1 ATAD3B VDAC1 MYBBP1A ZC3H13 COXFA4 COPG1 ARPC3 ERP29 DNM2 STAU1 PCBP2 PSMC2 RPS7 EIF3G NUP205 UBE2L5 SPINDOC HSPB1 NUP85 CLNS1A TMSB4Y BAG3 BRD4 PHB1 MIA3 TMX1 ATP5MC1 RBM12 PLEC TMED1 CA8 SF3B1 COA3 UBXN1 DDOST YWHAQ SRP14 VBP1 ACIN1 MRPL53 TPM4 LEFTY1 LMNB1 GPS1 RRP9 PRMT5 GNG12 HECTD1 PRRC2B YWHAB PDK3 UBE2M EBLN2 COX6B1 SPTAN1 RPS21 SNRPA1 SNRPF CHERP TRAFD1 DHX29 PRDX3 RHBDD2 MRPS9 KPNA3 LSM11 RTCB DOCK7 SAFB RPL23A SIN3A HNRNPF ENY2 EIF2A AGTPBP1 ZC3HAV1 APRT PDIA6 TLN1 FARSB SCO2 OCRL SRP68 HNRNPUL2 SF3B5 RPL37A TCP1 UFM1 HPF1 FKBP4 KDELR1 RPS11 C1orf35 CCT4 GNAI3 TRA2A AP1B1 GNL3 PRRC2C HMGN2 AAR2 SEPTIN2 DNAJA1 HNRNPA0 SYT17 PTPN11 TPR RPL35A IRF2BP2 RBM26 WDR82 DKC1 DNPH1 SAFB2 COX7A2 TXNL4A CCDC47 ANXA2 KEAP1 COX4I1 CPSF7 ANKFY1 RIOK1 CPSF6 WDR33 SHMT2 SETD3 KRT2 PBDC1 DNAJC9 RPL3 ANXA4 SOD1 ATP5F1D PPIL4 ARL5C DDX6 RPL12 STRAP RPL23 NCOA5 ARPC4 APOBEC3B TUBG1 POLR2C UBA3 ACAT2 RBM25 RPAP3 TKT TRMT1L PSMD8 SRPRB CHAF1B FAF2 CHRAC1 NDUFA5 CHMP5 SAMM50 DAP3 CAPNS1 EIF5B VPS33A PRKDC WDR43 HNRNPM CDH2 GAPDH CDK2AP1 BYSL TTC4 TOR1AIP2 KHDRBS1 NARS1 TNPO1 NCBP3 SMC4 H1-3 PSMD12 ALDH18A1 MYH10 MRPL12 NIP7 PUM3 RACK1 RPL13 MYO18A EEF1G SYNCRIP H2BC13 RUVBL2 ATP5MK CORO1C RPS3A TMED10 SDHB EIF3M SF3B6 PALS2 PDAP1 PCMT1 TUBA1A RBMX KCTD17 MYDGF EIF2S3 SMU1 GLRX3 FKBP3 RPS2 PARP1 EXOSC4 DDX21 HSPA2 H2AZ2 FAM76A AIMP2 NHLRC2 GTF3C3 TOMM22 RPL34 STRN UBR5 TMED5 UBE2I DHX36 CBS EIF3L INTS5 DDX41 ANP32E WIZ KRT18 CKAP5 SCAF11 PSMA1 AMOT CAND1 MARCKSL1 MAX LPCAT1 LSM10 EIF1AX CFAP20 MIER1 SAAL1 DNAJB4 VCP MTF2 S100A13 ATP5PO EBNA1BP2 EML4 DLST HNRNPH2 PAICS POLE3 SON HNRNPU CCT7 RAD23B WDR5 SRP9 TERF2IP DHX15 PPP2CA CCNK RPS13 SNRPB2 SPEN SNRNP200 IGF2BP2 LMNB2 LARP1 NUP155 NUP107 NXF1 ACAP2 IPO7 RAB10 NOP16 TMPO MEPCE GET4 NDUFA2 RPL10A COPB1 MRM3 SNRPG RALY MAD2L1 HNRNPA2B1 FASN RPL38 CENPV RPP40 HSPA6 CSTF1 NDUFA8 PTTG1IP KPNA4 NIPSNAP2 NSUN2 PFDN5 TXN NOC3L PSMA4 MRE11 EIF4A3 STUB1 YBX1 HCFC1 GRWD1 MRPL44 PDZD11 MAGOH CENPVL3 NUP37 H2AX PSMD14 VDAC2 YWHAG ATP5PD AIFM1 CSTF3 MRPL47 LARP4 PPIA MANF NUP214 FSCN1 HACL2 EMG1 HACD3 AKAP8 H2AC20 HMGN3 SNRPA H1-10 HGH1 EMD ARL3 PCBP1 GET3 FANCD2 NUP62 CNOT1 THOC2 TIMM50 HAUS8 ZC3H18 RPLP2 RPS20 TM4SF4 ASCC1 QPCTL TAB1 PRPF6 AIMP1 NAT10 PPP1CA JUN ATP5PB PITPNA CAPRIN1 SH3GLB1 PPIF PEBP1 SNRPD3 KARS1 PSMA2 YBX3 NRBP1 UBE2O PPP1R14B RECQL EIF6 SLIRP NUDC PKN2 LRRC59 HNRNPA3 CSTF2 IRF2BP1 THOC3 EIF4A1 NUP35 NUCLEOLIN COA7 KRR1 ABHD10 PARK7 ZRANB2 GID8 BTF3 EXOSC3 MFAP1 ANKRD17 KIF5A CCDC86 RPS19 FANCI PFN1 DHX38 EEF2 AP2A2 DSCAML1 GPN1 TOP2A FIP1L1 IGF2BP3 SUPT6H USP15 MRPL50 DENR CDK12 RBM22 DPY30 RCN1 LUC7L2 FSBP CWC15 SCOC MCM2 CEBPZ HDGFL2 SOCS4 MRPL49 PGAM5 NOP58 H1-2 RPS27A CLTA UBE2K HACD2 PSMD1 XRCC6 VDAC3 SRI MMS19 XRCC5 ST13 MAP7 MRPL40 SSRP1 RBBP4 CHCHD2 ATP6V1A SMARCA4 PITPNB RRS1 USP39 RPS3 CRIPT NUBP2 NPLOC4 INTS7 AKR1B1 DCTN1 NME1 COIL DARS2 APOA1 USP24 CHAMP1 TIAL1 METAP1 CDC73 CTBP2 TOMM40 PLS3 HRNR UQCR10 ATP6V1C1 TOM1 RPA3 EEF1A2 FLNA OTUD4 LUC7L BAZ1B FAM50A RPS12 IRS4 CMBL NAA10 DIS3 ZNF703 SRSF7 CAMSAP3 SUGT1 KHDRBS3 NT5DC1 GOT1 DRG1 SUMO4 SUZ12 ERLIN2 OLA1 DHX9 OBI1 LEO1 RPLP0 HSPA14 EPRS1 CFAP100 EDF1 C2CD2 RRBP1 H2BC21 HNRNPLL TASOR IDH3B MRFAP1 FUBP1 SUPT5H TXN2 IGF2BP1 PFDN2 PPP1R8 SYNGR3 SUGP2 HSD17B12 GLO1 TCAF1 GSTP1 SLC25A17 NOB1 CTNNBL1 STT3B TIMM13 COX5A ARPC2 ERH HMGN1 CDC42 PDCD5 MTREX RPRD1B TMEM11 GPKOW ELOB ALKBH5 ZNF326 NCBP2 RPN1 PRDX2 PLRG1 RPS15A HNRNPC POLR1B ANXA5 GCN1 DYNLT1 CAD THOC5 ANXA11 LIMS1 MLST8 PRDX1 RAB7A AHSG PSMD11 P4HA1 IDH1 TAF10 CDC23 PDHX KHSRP AAGAB RCN2 RSL1D1 HMGB3 LRRC47 TUBA1B HMGN5 ACOX1 RPN2 UBA1 PHB2 CTH PSMC3 NOM1 MRPS22 DNAJA2 CBX5 FLNC SNRPE
Column: mmc3.xlsx-Proteins-Ensembl_Gene_ID

Paper: PMC11773481
